Paper: PMC13038311
Gene lists read by software from the paper's tables and supplementary files (Rummagene). Names were converted to human gene symbols, whatever the organism studied; row order is not kept.

Column: v1.xml-Table_1-Unnamed_0
Genes (10): GAPDH DUSP6 WNT7B ETV4 GFRA1 ETV5 LHX1 AQP2 PAX2 RET
